Gene lists read by software from the paper's tables and supplementary files (Rummagene). Names were converted to human gene symbols, whatever the organism studied; row order is not kept.

Genes (1618): SLC4A1, DDC, SYNJ1, CANT1, SETX, ACP4, GORAB, TRIM37, DICER1, SBF2, TTI2, GUCY1A1, PANK2, CTSA, RAG1, MTHFR, ARHGEF18, TAF1, KMT2C, CDH23, ERBB2, ACTN3, NIPBL, GRHPR, STRADA, TYR, MAN2B1, GAL3ST2, ATP6V1E1, RECQL4, G6PD, SCYL1, PIGG, MPDZ, NARS2, STAT3, GALNS, PINK1, NDUFAF2, OCRL, LDLR, NPR2, FANCI, F5, HNRNPA1, AP4S1, EPO, PDE6B, DSCAM, TNNI2, ALB, MAGEL2, MT-ND2, COL4A1, TWIST1, RUNX1, PMP22, TRAPPC11, PRPS1, SCN2A, TNNT2, GNAO1, FZD4, LMF1, CRYAA, ERCC6, TCTN1, NYX, MPL, RHO, EPS8, CHD4, NTHL1, ADAMTS17, TSC1, CYP4V2, FECH, SACK1H, GPC6, CUL3, PRKCSH, TCOF1, C1QB, PNPO, LZTR1, FREM1, CHRDL1, FOXL2, SRC, PRCD, WNT10A, SLC25A15, TREX1, PALB2, DHODH, SIX1, ZC4H2, GABRA1, CHST3, PRPF3, RARB, TCF4, GNAS, VCP, PRKD1, COL3A1, PEX14, GNPTAB, IFT140, SERAC1, SLC18A2, SLX4, ERCC5, FASTKD2, GLDC, CYB5R3, CNGA3, DOCK2, PJVK, TMC1, ACSF3, NF2, TRPM6, FLT4, RSPH9, PTEN, DNMT3B, KCNJ2, OPN1SW, HBB, PPARG, NOTCH1, EFNB1, COL4A3, FGD4, WDR19, HPRT1, MC2R, DLL3, RBM20, HIVEP2, MED12, PCK2, ACAT1, ACADSB, ABHD12, PTRH2, CHD7, SLC12A1, B4GALT7, PIEZO1, COL25A1, PAX6, MRPS34, CLCN2, ITK, GCK, LPIN2, KMT2D, MYMK, SLC13A5, CP, TNNI3, AFF3, GLA, NTRK1, WDR73, HPS4, DUOX2, POLR3A, CLN6, FLI1, INPPL1, ECHS1, PAX4, NPC2, RPL35A, TUBG1, GABRG2, PCNT, CUL7, AP4B1, WNK4, PNPLA1, DNAI2, ARSL, MYLK2, KCNA2, NPPA, SLC2A1, KCNB1, IDH2, SLC38A8, ASTN1, NR0B2, CRYGD, LARGE1, HMGCL, KIAA0586, ACVRL1, HGSNAT, SMARCAL1, ZNF423, VDR, RDX, WNT4, FERMT3, CTSD, SEC23B, SPG7, HNF1A, TG, MFN2, SLC12A6, NOBOX, EBF3, ADNP, CPT2, ARID2, KCNC1, CARD9, RASGRP2, ALG1, SCN1A, PCCA, CTBP1, UCP3, AR, SNAPIN, MT-CO1, UROD, CAPN1, DNAH11, SLC26A4, MTSS2, FOLR1, ABCA4, TNXB, SLC16A1, MYH11, STAR, CEP290, DDX3X, AHI1, ALG8, LRIG2, SMAD4, AIP, EXT2, MAMLD1, DCX, GNPTG, TTPA, ALMS1, BBS2, SOX5, POLR3B, LAMC2, ANOS1, DYNLT2B, F7, NTF4, HEPACAM, CEBPE, OSGEP, MYH9, TP63, ITGB2, HSPB1, NF1, CHN1, ADGRG1, PNLIP, EVC2, STRC, EYS, LAMA1, ALPK3, ASPA, CABP4, CTNNB1, CEP152, PRKG1, SLC52A2, FBP1, NDP, ALAS2, TRHR, POLR1C, GYS1, PEX1, EPG5, NLRP3, POLH, SPTBN2, LRP4, TANGO2, DPAGT1, PROM1, GRIN2B, ACAD9, SPRED1, PIK3R1, SCO1, CHM, DMD, CSTA, FRMD7, TACR3, PLEKHG2, CTSK, HSD17B4, GALE, MSH2, NR2E3, CLCNKB, PCLO, GJB2, AGBL5, ADAT3, ADAR, ITGA3, BRAT1, IDUA, SOX9, SGPL1, CHRNE, FBXL4, COX20, CLN8, CTNS, GBA1, SDHA, ATP2C1, ARHGDIA, DNAH5, CFTR, EGR2, LRBA, NHERF1, THRB, PYGM, CFAP300, KIF1A, TSEN2, G6PC1, IRS1, NLRP7, CTH, KRT86, USP11, IDS, ABCC6, FAM20A, ACE, SMN1, CLCN4, ATP13A2, TTC21B, CHRND, POLG, PHEX, XRCC2, COL11A2, HACE1, TSFM, TAF4B, NR1H3, DRAM2, CHD8, WNT10B, MYH6, SMARCB1, ATL1, CYP4F22, SIPA1L3, CD3D, HNF4A, SERPING1, BAX, FOXG1, FUCA1, ABCB6, BIN1, COL2A1, SNRNP200, KHDC3L, FMO3, PEX10, SPATA16, DES, AP3B2, HSPG2, SPECC1L, RNF135, DDX59, ARG1, DBH, KCTD7, FKTN, B4GALNT1, ABCG5, GATA4, MNX1, TRPM4, VEGFC, SERPINC1, EMC1, ACADVL, TGM1, MYO7A, PIGA, ROBO3, TCF12, NECTIN4, ATP6V0A4, HNF1B, PC, FBN1, WFS1, TELO2, MSX1, NHLRC1, ATRX, APOE, PDE6C, CRYBB2, L2HGDH, SYNE2, SPTBN4, AMH, SLC52A3, ARID1B, WNT7A, MFRP, GNE, MFAP5, SH3TC2, ABCB4, CACNA1S, MBD5, RPL10, GAL, TUBB2B, ZAP70, ANKLE2, AGXT, RPGRIP1L, NMNAT1, NPRL2, DOK7, COL4A2, MMP21, PKD2, CYP26B1, CD40LG, DYSF, WNT2B, ABCG8, FOXC1, PRPF6, MATN3, SLC39A4, IARS1, CASR, SOX11, PNKP, PRNP, MITF, PDHX, MYO6, HINT1, CIITA, FREM2, MECOM, CBS, AQP2, ZNF469, MYH7, MSN, MECR, DGUOK, BCKDHA, ABCC9, PPA2, TMEM43, ANKH, F11, RSPO4, GCH1, ALX3, GDAP1, LCAT, PGM1, RAD51C, TMPRSS6, F2, CLCN1, GBE1, SON, PROKR2, FYCO1, FERMT1, ATP7B, FANCA, SPEG, MLLT1, CNGB1, ELP1, DNM1L, TGM5, RNF113A, SQSTM1, LGI4, DPY19L2, SGCA, SLC46A1, BBS10, CAMTA1, PKP1, OPCML, CPT1A, GP1BA, BAP1, REEP1, PTH, TBX1, FDPS, VIPAS39, OBSL1, COL4A5, NGLY1, KCNE3, TBX18, SEC24D, L1CAM, RDH5, ERCC2, HNRNPU, CLN5, FANCC, WARS2, ACTA1, ALDOB, IFT52, COLQ, SLC1A4, XK, RPGRIP1, LRP5, AGTR1, PMS2, KIF11, GYPA, C19orf12, PCDH12, IL10RA, DNM2, BMPR2, SLC34A1, ATP8B3, CTC1, ZEB1, STAT1, PYGL, TSEN54, CYP21A2, PRPF4, WAS, SRD5A2, CSRP3, SLC45A1, ARMC9, OLFML2B, TSC2, DPM1, FTO, GDF5, SURF1, CCDC40, MAPK7, LIG4, WNK1, GRM7, PDPR, SELENON, ZFYVE26, COL6A3, CR2, TNFAIP3, PPOX, CHRNG, LAMP2, ALX4, PATL2, PMPCA, SLC25A22, IFT172, ZFHX3, GDF3, GRIN1, XPA, CTRC, ACTN1, TCAP, COLEC11, NRL, ZBTB18, PIEZO2, MTM1, TERT, COL5A1, HES7, ATP2A2, EPHB2, IL12RB1, AFG2A, PRRT2, GATAD2B, IMPG2, MAGT1, SEMA4A, KCTD17, FANCM, SLC12A3, EVC, COQ4, MTO1, NDUFA12, EIF2B4, BBS12, SALL1, TMEM127, MT-CYB, AGK, COL1A1, PRF1, CRX, TSHR, FAM161A, ADCY1, SYNE4, DNAJC21, LDLRAP1, MYO15A, MESP2, PKP2, HARS1, GRIA3, HDAC8, SGSH, PEPD, EDARADD, HRAS, OTOGL, GJB3, SDCCAG8, GALT, NDST1, BRPF1, CSF1R, MT-ND1, EEF1A2, OTC, CDAN1, MADD, EHMT1, ADAMTS18, GLRA1, EXTL3, MERTK, LPL, KAT6B, DDR2, MYBPC3, UROS, PKHD1, SLC34A3, CAPN3, LRP6, LMX1B, PCYT1A, IGHMBP2, SMCHD1, HDAC4, DMBX1, TARDBP, ARL13B, FUS, EXT1, SAMHD1, LRP2, HPS1, MAPT, SCO2, COQ2, MSR1, NCSTN, WNT3, ZNF462, POR, KCNE1, ORAI1, SYN1, NPHP3, SCARB2, PLOD1, PRPH2, CARD11, GPSM2, KRT5, SEMA3A, DYRK1A, CRYGC, PTS, OCLN, CLMP, AIRE, MARS2, FGF8, DLD, EPM2A, IL17RC, MYCN, P2RX2, CDK5RAP2, GTPBP3, SLC2A10, WDR45, LTBP2, SLC25A20, CYP1B1, CDH1, ACTA2, CERKL, SPART, FAH, HPS6, NR5A1, NSDHL, NEK1, WT1, CUBN, TBX5, KLK4, GJA3, G6PC3, CLDN14, CARS2, RB1, SAG, COL6A2, LRSAM1, DOCK8, KMT2A, FRAS1, MED13L, CHAT, HSD17B3, MPV17, TUBA4A, DNAAF11, INVS, CLPB, BARD1, ARFGEF2, HLCS, TIMM50, UQCRC2, CPS1, TAT, EIF2B5, HADHA, SKIC2, LRPAP1, TMEM237, RPS19, TRAPPC9, CPLANE1, BCKDHB, NFKBIA, WDR62, LAS1L, KCNA1, USH2A, DNAAF3, MAP2K2, DYNC2I1, WDR81, KCNJ5, DPYD, SCN4A, RNASEH2A, SRD5A3, TNF, GFAP, TRIT1, NBN, SMAD9, SLITRK6, COL7A1, IGSF1, TGFB2, ACTG1, IKBKG, PGAP3, TUBB4A, CRPPA, ASXL3, SULT2B1, SLC1A1, RAPSN, GBA2, OCA2, SLCO2A1, NOG, FARS2, GLB1, AVPR2, PHKG2, LAMA4, VLDLR, ATP7A, KDM5C, BMPER, AAAS, LAMA2, AAGAB, CACNA1F, FZD6, TBX6, PCCB, EYA1, ASS1, BBS1, AP5Z1, FIG4, FH, VCL, FOXRED1, TUBB8, NOD2, NLGN3, GRM6, HBA1, ACTB, SCNN1G, HOGA1, KPNA7, SERPINA1, DST, GAA, MICU1, ANK2, RFT1, KCNJ10, BCOR, TRPV4, PRKAR1A, TRMT10A, ABCB11, ERLIN1, GMPPB, LOXHD1, KAT6A, RRM2B, PTCH1, MMAB, BMPR1A, SBDS, SPAG1, SLC26A2, CDK13, GDI1, PMM2, ALDH7A1, AQP1, PNPLA6, DDB2, AGPAT2, NIPAL4, RDH12, POU3F4, KCNT1, RLBP1, P2RY12, KLF1, PAH, MMUT, RYR1, BFSP2, SLC9A6, RYR2, B9D1, SCN5A, IL17RD, COL1A2, SEPSECS, TMIE, GFM1, SCN1B, NOTCH2, FGFR4, MPI, IBA57, SATB2, NPHS2, FLNB, NKX2-5, DCC, MAK, COL9A2, CASP8, GLI3, COL12A1, TAP1, PAX3, LYST, PKD1, GFI1B, CTLA4, ETFA, COL4A4, UNC13D, OAT, CHD2, BBS5, MMAA, ERCC3, FAT4, BRWD3, TINF2, RS1, KCNJ18, TRIOBP, DDHD2, LGI1, UNC45B, LEMD3, FLCN, APOA1, DSTYK, SLC22A12, NDUFS3, TYMP, EGFR, CYP11B2, CHEK2, PKLR, AMER1, COL5A2, TBXAS1, NLGN4X, SYNE1, INPP5E, TRPS1, IGF1, BLM, SDHC, NDE1, KIF1C, MEN1, PGM3, MYC, NDUFS2, KIDINS220, RELN, BRF1, PLEC, SETD2, SLC6A17, IQCB1, NDUFAF1, PRSS56, XRCC4, TSLIG3C, DARS1, CLN3, KCNK9, HERC1, COQ9, CYP7B1, MUTYH, SLC6A19, MPO, PTPN11, IL1RAPL1, TRIM63, IVD, TULP1, CREBBP, COQ6, CYP27A1, RHOA, PI4KA, TUBB1, TMPRSS15, CYLD, HUWE1, WRN, FLG, EIF2AK4, PHGDH, NPHP4, BAAT, BCL11A, HGD, EIF2B2, MCC, JAGN1, NEDD4L, HOXD13, ATP1A2, CHKB, LRMDA, SLC22A5, C12orf57, GJB1, CHRNA1, CIC, USP18, CNTNAP2, TACSTD2, PTCH2, TPP1, ANXA11, PTH1R, MLH1, ARMC5, ASL, ITGA7, SH2D1A, ZDHHC9, NPC1, KLHL3, NECTIN1, PROC, MFSD8, PRICKLE1, ROGDI, ITGB3, DIAPH1, SGCD, PLA2G6, EFEMP1, MVK, ADSL, MYLK, RAD51, DSC2, ADRA2B, OSMR, AGL, ATP6V1B1, TMEM67, STK11, DCPS, GATA3, TTN, POMGNT2, CNGB3, DHCR7, COG7, ARX, EMD, C2CD3, GRIN2A, RBBP8, KCNH2, MTFMT, NPHS1, HTT, SLC6A5, ACSL4, APOB, SNAP29, PURA, SLC4A4, SGCE, BRIP1, AK1, NR3C2, TMPRSS3, DNAAF4, SHROOM4, FARSB, NR0B1, ZMPSTE24, ACOX2, HPD, SDHAF2, TUBB3, PNP, HPS5, SHANK3, BLVRA, FGD1, SUOX, KDM6A, DKC1, ENPP1, AFG3L2, CC2D1A, NODAL, KCNJ6, DGKE, ETHE1, TUBB2A, ROR2, PDHA1, PAX8, DYNC2I2, DENND5A, CFAP53, INSR, TFR2, CRB2, MMADHC, TUBGCP6, PAX2, STAG3, KCNH1, GJC2, EIF2B3, GALNT14, MFSD2A, PLCG2, CDKN1C, F8, BLOC1S6, ANO5, GGCX, ITPA, SLC26A3, GSS, NDUFB8, SLC6A1, RPS6KA3, JAG1, SLC6A3, NCF1, RTEL1, CHD1, COL6A1, TF, NFIX, EP300, SLC9A3, VPS33B, ANTXR1, GPT2, ACP5, TCIRG1, TRAIP, CYP11B1, NSD1, ANKRD11, TPI1, ADA, PAX9, PMVK, LRPPRC, WRAP53, RAF1, PDE6A, OPHN1, BEST1, GNAL, COG4, SLC37A4, ALAD, NEB, TBC1D24, TRPM1, KCNQ3, BOLA3, ALPL, JAK3, SHOX, SUMF1, ATP8A2, SYNGAP1, RPGR, RERE, CRH, PORCN, HAX1, ENG, ALS2, MRE11, LNPK, ECM1, TBX19, ADAMTS10, STS, SLC7A9, MORC2, PPP3CA, PUF60, EBP, RP1L1, COL18A1, GPI, KCNQ1, C8B, CACNA1A, PSEN1, BRCA2, USH1G, IL36RN, SOX10, MCOLN1, IL2RG, FKRP, COL9A1, NEU1, CDC14A, SHH, SLC6A8, SCN8A, CC2D2A, HMBS, SDHD, CD96, PDGFB, CFAP418, SLC4A11, KCNJ1, MRI1, GPR143, PAFAH1B1, CDSN, SCN9A, RUNX2, CLCN7, DCLRE1C, MAT1A, CTNND2, DONSON, ASXL1, ARSB, LIMS2, BSND, FZD2, POC1A, LOX, KCNJ13, MYPN, PPIB, ALG14, ALOXE3, LHCGR, PRSS1, MYL3, SF3B4, DHTKD1, ADGRV1, PSEN2, PCDH15, TGFBR2, PEX13, TGFB3, CD247, MYOC, RSPH4A, GUCY2D, GALC, PITX2, DYNC2H1, IL17RA, MCCC2, UGT1A1, MECP2, IRF6, SMAD3, MME, DBT, MSH6, TH, CNTNAP1, SH3PXD2B, JUP, PCARE, CRB1, IMPG1, VPS13B, SDHB, HTRA1, PLG, TMEM240, PCDH19, PAK3, KRT10, GALNT3, HR, SPG21, COQ8B, TARS2, LEP, LTBP4, FUT1, ACADS, AICDA, DDX11, NKX2-1, NAA10, KIF7, CSPP1, TWNK, ATAD3A, FGF23, TSHB, NDUFS1, EDAR, PRODH, MOCS2, CHRNA2, RET, REN, AARS2, ADAMTS13, ASPM, VARS2, VPS53, CHST6, CEP164, NHS, ACO2, AHDC1, GUSB, RSPH3, AKT2, DEAF1, ACAD8, OFD1, TWIST2, RPE65, ELP2, AHCY, TPM2, SOX2, NALCN, TOR1A, MTR, PIK3CA, CFAP43, NMNAT2, DMP1, UNC80, USP9X, PLCE1, SMC1A, IGLL1, BRAF, ATP1A3, SLURP1, KISS1R, EXOSC9, AGA, CYP27B1, BTK, ALDH18A1, SPINK5, SLC7A7, CRLF1, TIMM8A, ACADM, TBX3, TMC6, RAB3GAP1, PDE11A, SLC29A3, GATA2, MEGF10, BCL2L12, SMARCA4, CASQ2, RASA1, ITGB4, CNGA1, ALOX12B, ATP2A1, YY1AP1, EPOR, CLCN5, C1QC, CDC73, FA2H, TOPORS, ATM, GCDH, NDUFS7, ORC1, DYNC1H1, PIGO, SLC16A2, HS6ST1, KCNJ11, ZC3H14, SLC6A20, FANCD2, KIF5A, PEX6, ELANE, ARSA, AMT, PEX11B, FBLN5, DNM1, OPA1, YY1, IL1RN, PEX7, RARS1, IQSEC2, MDH2, PLCD1, GLI2, POMT1, KCNQ4, BAG3, SMC3, DARS2, LMNA, HSPA9, WHRN, KIAA0753, GLDN, CLDN16, NFKB2, APC, SYP, ETFDH, POMGNT1, CDKL5, LARP7, FRRS1L, KCNQ2, GJA1, USH1C, ADA2, LZTFL1, TUBA1A, HBD, FAS, PUS1, BRCA1, LAMC3, NAXE, HEXA, WAC, SUGCT, LIPA, F9, ZEB2, RAD50, PEX16, NDUFV1, CDKN2A, HEXB, ATP5F1D, RAD51D, GJA8, HERC2, GPC3, SMPD1, SALL4, DNMT3A, VHL, CYBA, PTF1A, RBM8A, LITAF, SLC17A5, BTD, TTC19, NDUFS8, RBFOX1, STXBP2, CYP24A1, MMACHC, UMPS, BSCL2, CDH15, ASPH, LPIN1, DEPDC5, HECW2, FLNA, LAMB3, ZIC3, RAD54L, ABCD1, CNNM4, FUT2, NDUFAF5, GRXCR1, PEX12, STXBP1, POMT2, NCLN, GAN, IL11RA, TCN2, ZMYND10, CAMK2A, OPA3, LBR, SMAD6, KLF11, NBEAL2, UBE3A, DNAJC6, HCCS, CD27, IKZF1, PHIP, PYCR2, ASNS, MED23, ITPR1, GH1, NAGS, POGLUT1, BCS1L, FOXP1, SLC40A1, ERBB4, GRN, HOXA1, TSEN34, PHYKPL, PHYH, SLC3A1, SOBP, CHAMP1, TPO, ATP8B1, EFTUD2, KCNV2, CSTB, LIAS, PHKA2, OPN1LW, NEK9, POU1F1, PROP1, AVP, MYT1L, MC1R, ITGA8, OXCT1, COX10, SUFU, EDA, NAGLU, MAPKBP1, TECTA, EOGT, FBN2, RAX, SPTLC2, NEK8, VPS13A, DSP, SACS, MIB1, ABCA12, NFIA, SLC2A2, DSG1, MARVELD2, SLC24A4, CDH3, MRPS22, HMGCS2, MCCC1, BUB1B, OTOG, SPG11, CACNA1E, SOST, MKS1, MLC1, COG6, CA4, AGT, ABCC8, EXOC6B, XPC, TTR, COQ8A, OTOF, PARS2, LTBP3, PLEKHG5, TP53, NEFL, NLRP12, CASK, SETD5, ETV6, VWF, GNAI2, HTRA2, HPSE2, SLC25A13, COL10A1, LAMA3, RP1, PCK1, ADCY5, CACNA1C, EARS2, ADAMTSL4, CENPF, RPS24, FGFR1
Column: Data_Sheet_2.CSV--Gene_name
Caption: that were not targetable, share a certain type of base substitution: C→T or G→A (**Supplementary Material S2**)  Click here for additional data file

Paper: PMC7461778
